Paper: PMC6472993
Gene lists read by software from the paper's tables and supplementary files (Rummagene). Names were converted to human gene symbols, whatever the organism studied; row order is not kept.

Column: v1.xml-Table_2-Gene
Genes (17): MTRF1L, LETM2, HADHB, PDP1, ACAA2, ECHS1, DARS2, BCKDHB, OXCT1, NDUFS1, MCCC1, GLDC, STAR, GSR, NUDT19, PDHB, OAT

Column: v1.xml-Table_3-Gene
Genes (28): TMEM126A, STOM, ACOT13, PXMP4, LACTB2, ATIC, ABCD3, CASP8, PPTC7, ACAD11, COA6, ATP5PD, HSD17B4, NDUFC2, PSTK, RCN2, MTFR1, MAOA, SCCPDH, DNAJC19, SLC25A13, DBI, NUDT6, SLC25A40, GPX1, PAICS, BCL2, ATP10D
